Paper: PMC9886283 (part 147 of 238)
Gene lists read by software from the paper's tables and supplementary files (Rummagene). Names were converted to human gene symbols, whatever the organism studied; row order is not kept.

Column: Table1.XLSX-target_module_dn_symbol-Unnamed_103
Caption: Click here for additional data file
Genes (2407): ABCA3 ABCA8 ABCB1 ABCB6 ABCC10 ABCF1 ABCG4 ABHD11 ABHD18 ABHD2 ABHD3 ABLIM1 ACACA ACADL ACAN ACAT1 ACBD3 ACD ACIN1 ACKR3 ACKR4 ACOT11 ACOT9 ACSL1 ACTB ACTN1 ACTN3 ACTN4 ACTR3 ACVRL1 ADA2 ADAM15 ADAM28 ADAM30 ADAMTS8 ADAMTS9 ADAMTSL2 ADCY3 ADGRB1 ADGRL2 ADH5 ADI1 ADISSP ADNP ADO ADSL AFF4 AFG3L2 AFTPH AGPS AHCY AHI1 AHR AIMP1 AIMP2 AK2 AK4 AKAP12 AKAP5 AKAP7 AKR1B1 AKR7A2 AKT1 AKT3 ALAS1 ALCAM ALDH18A1 ALDH1B1 ALDH3B1 ALDH7A1 ALDH9A1 ALDOA ALDOC ALG3 ALG6 ALKBH4 ALOX15B ALOXE3 AMD1 AMOTL2 ANGPTL4 ANK1 ANKRD36 ANP32A ANP32B ANTKMT ANXA3 ANXA7 AOC2 AP2S1 AP4M1 AP5Z1 APEX1 APOL6 APOOL APP APPL2 APTX ARAP2 ARAP3 AREG AREL1 ARF5 ARFGAP1 ARFIP2 ARHGAP10 ARHGAP19 ARHGAP22 ARHGAP24 ARHGEF1 ARHGEF10 ARHGEF15 ARHGEF16 ARHGEF28 ARHGEF4 ARID3B ARID5A ARL1 ARL15 ARL2 ARL6IP1 ARL6IP4 ARMCX1 ARMCX3 ARMCX4 ARNT2 ARPC1A ARPC4 ARPC5L ARPP19 ARPP21 ARSF ART3 ASB7 ASF1B ASIC1 ASIC2 ASPM ASPN ASPSCR1 ATAD2B ATAT1 ATF1 ATF3 ATG5 ATMIN ATOSB ATOX1 ATP11B ATP1B1 ATP1B3 ATP2A2 ATP5F1A ATP5F1D ATP5F1E ATP5IF1 ATP5MC1 ATP5MC2 ATP5MF ATP5PD ATP6AP1 ATP6V0B ATP6V0E1 ATP6V1D ATP7B ATRAID AUP1 AURKA AURKAIP1 AURKB AVPR1A B3GALT2 B3GALT4 B3GAT3 B3GNT3 BABAM2 BACH1 BAG3 BAMBI BANF1 BAP1 BASP1 BAZ1A BAZ1B BAZ2A BAZ2B BBS9 BCKDHB BCKDK BCL10 BCL2L1 BCL2L10 BCL2L11 BCL2L13 BCL7B BCL9 BCLAF1 BDH1 BDH2 BEND5 BEX1 BIN1 BIRC5 BLCAP BLK BLM BLTP2 BLVRA BMP6 BMS1 BMX BNC1 BNIP3 BNIP3L BOP1 BORA BPGM BRD7 BRD9 BRF1 BRINP1 BRINP2 BRPF1 BTBD8 BTN3A1 BTRC BUB1 BUB3 BUD23 BUD31 C19orf53 C1D C1QB C1QBP C1QL1 C1orf116 C1orf174 C2CD5 C2orf68 C3 C3AR1 C4BPA C6 C8orf33 CA11 CA14 CA6 CABIN1 CABYR CACFD1 CACNA1I CACNA2D2 CACNG3 CALCOCO1 CALU CALY CAMK1 CAMK1D CAMK1G CAMKK2 CAMSAP2 CANT1 CANX CAP1 CAPG CAPN1 CAPN11 CAPNS1 CAPZB CARD10 CARTPT CASC3 CASKIN2 CASP10 CASP9 CASS4 CAT CAV1 CBFA2T3 CBFB CBLC CBX3 CBX5 CBX7 CCDC102B CCDC106 CCDC121 CCDC22 CCDC28A CCDC47 CCDC59 CCDC93 CCL11 CCL16 CCN1 CCN2 CCNA2 CCNB2 CCNF CCNG2 CCNI CCR4 CCT5 CCT7 CD163 CD164 CD200 CD27 CD28 CD2BP2 CD320 CD40 CD44 CD7 CD81 CDA CDADC1 CDC123 CDC20 CDC23 CDC25B CDC27 CDC42BPA CDC42SE1 CDC45 CDC6 CDCA4 CDCP1 CDH13 CDH15 CDH2 CDH5 CDIP1 CDK1 CDK10 CDK2 CDK3 CDK4 CDK5R2 CDKN3 CEBPB CEBPD CELF3 CEMIP2 CENPA CENPF CENPU CEP164 CEP170 CEP170B CEP192 CEP295 CEP350 CEP43 CEP55 CEP63 CEP70 CERK CERS4 CFAP410 CFAP46 CHAC1 CHCHD3 CHD9 CHEK1 CHEK2 CHGB CHM CHMP2B CHMP4A CHMP7 CHP2 CHPF CHRDL1 CHRNA10 CHST7 CHSY1 CIAO3 CIDEA CIRSR CISD1 CKAP2 CKAP5 CKS2 CLASRP CLCN2 CLCN6 CLDND1 CLEC1A CLEC5A CLIC4 CLIP3 CLMN CLSTN1 CLSTN3 CLTA CLTC CLTCL1 CMA1 CMC2 CNDP2 CNIH1 CNIH3 CNKSR1 CNP CNR2 COA3 COA4 COA7 COASY COG2 COG7 COL1A2 COL9A1 COLGALT1 COLGALT2 COMMD3 COMMD4 COMP COPA COPB1 COPG1 COPS2 COPS6 COPZ1 COPZ2 COQ10B COQ2 COQ3 CORO1A CORO1B CORO2A COTL1 COX15 COX17 COX4I1 COX6B1 COX7A2 COX7A2L COX8A COXFA4 COXFA4L2 CPE CPLANE1 CPM CPNE3 CPT2 CPTP CREB3L2 CREBBP CRELD2 CRH CRHR1 CRKL CRLF3 CRTC1 CRTC3 CRYAB CRYZL1 CSDC2 CSE1L CSK CSPG5 CSRP1 CTAGE9 CTCF CTNNB1 CTNNBIP1 CTNND1 CTNS CTSL CTSS CUBN CUL2 CXCL8 CYB561 CYB561D2 CYC1 CYCS CYFIP1 CYP2D6 CYP4F3 CYTH2 CYTIP DAAM2 DAD1 DAG1 DAPK3 DAPP1 DAZAP1 DBF4 DBI DBR1 DCAF1 DCAF11 DCAF16 DCK DCLK2 DCUN1D2 DDA1 DDAH1 DDB2 DDI2 DDX10 DDX11 DDX24 DDX39A DDX3Y DDX46 DDX5 DDX50 DDX56 DECR2 DEF6 DENND1B DEPDC5 DES DGCR2 DGCR8 DGKZ DGUOK DHODH DHRS12 DHTKD1 DHX38 DHX8 DIAPH2 DICER1 DIPK1A DIPK2B DKC1 DKK3 DLD DLG4 DLGAP1 DMPK DNA2 DNAJA3 DNAJB1 DNAJB14 DNAJC1 DNAJC17 DNAJC2 DNAJC9 DNM1L DNMT3A DNPEP DNPH1 DOCK4 DOK2 DOK5 DOP1B DPEP2 DPF1 DPH2 DPP8 DPT DPYSL2 DRAP1 DRC4 DRG1 DRICH1 DSC1 DSCC1 DSTN DTX3 DUS1L DUSP14 DUT DVL3 DYNC1LI1 DYNC2I1 DYNLL1 DYNLT3 DYRK1B DYRK2 E2F4 EBNA1BP2 EBP ECHDC1 ECHS1 ECI1 ECI2 ECPAS ECT2 EDAR EDF1 EDIL3 EDN1 EDRF1 EED EEF1D EEF1E1 EFCAB11 EFCC1 EFEMP1 EFEMP2 EFHD2 EFNB1 EGFL6 EGLN1 EIF1AX EIF1B EIF2AK3 EIF2B1 EIF2S1 EIF2S2 EIF2S3 EIF3B EIF3F EIF3H EIF3I EIF3K EIF4A1 EIF4A3 EIF4EBP1 EIF4ENIF1 EIF4G1 EIF4H EIF5 EIPR1 ELK3 ELL2 ELOVL2 EMC2 EMC7 EMC8 EMCN EML4 EMP2 EMP3 ENDOG ENTPD7 ENTR1 ENTREP1 EPHA4 EPHA5 EPHB1 EPHB6 EPRS1 EPS8 ERBB2 ERC1 ERG ERG28 ERLIN1 ERLIN2 ERO1B ERP29 ESD ESPL1 ESRRG ETFA ETHE1 ETNK1 ETS1 ETV7 EVA1B EVI5 EXO1 EXOC3 EXOSC7 EXOSC8 EXOSC9 EYA3 EZH2 F10 F12 FA2H FAAP100 FADS1 FADS2 FAM110B FAM110D FAM114A1 FAM216A FAM32A FAM50A FAM53C FANCG FANCI FANCL FASTKD1 FBL FBLN2 FBXL6 FBXL7 FBXO21 FBXO42 FBXO7 FBXO9 FBXW7 FCGR2B FDFT1 FEM1C FEN1 FES FEZ1 FEZ2 FFAR3 FGD2 FGFBP1 FGL2 FGR FHL2 FIBP FKBP3 FKBP4 FKBPL FKRP FLCN FLNA FLT3LG FLVCR2 FN1 FOLR1 FOXK2 FRMPD4 FRS3 FTSJ1 FUBP3 FUS FUT6 FXYD6 FZD1 FZD10 G6PD GABPB1 GABRG2 GADD45G GAGE1 GAL GALNT12 GAMT GAPVD1 GAR1 GASK1B GATAD2A GATD3 GBE1 GCH1 GCNT3 GDAP1 GDAP1L1 GDF15 GDI2 GET3 GFUS GGNBP2 GIN1 GINS1 GIPC1 GIPC2 GJA1 GJB3 GLRX5 GLS2 GMCL1 GMDS GMPPA GNA15 GNAI2 GNAS GNE GNG10 GNG13 GNL3 GNLY GNPDA1 GOLGA7 GOLGB1 GOLPH3 GOSR1 GOT1 GPALPP1 GPATCH3 GPBP1L1 GPI GPLD1 GPM6B GPN1 GPR132 GPR137B GPR161 GPR162 GPR22 GPR3 GPR37L1 GPR4 GPR87 GPRIN2 GRAP GRHL2 GRIK4 GRIK5 GRN GRPEL1 GRTP1 GRWD1 GSK3A GSPT1 GSS GSTA3 GSTA4 GSTM4 GSTO1 GSTZ1 GTF2H4 GTF2H5 GTF2IRD1 GTPBP2 GTPBP8 GTSE1 GUCY1A1 GULP1 GUSB GZMA GZMK H2AX H2AZ1 H2BC11 H2BC21 H2BC9 H3-3B HACD2 HACD3 HADH HAND2 HAPLN2 HARS1 HARS2 HAUS4 HAX1 HBP1 HCCS HCFC1 HCFC1R1 HDAC1 HDAC11 HDAC2 HDAC5 HDAC6 HDGF HEG1 HELZ HGF HIC2 HIF1AN HIGD1A HIKESHI HILPDA HIRA HJURP HK1 HLA-DQB2 HMG20B HMGB3 HMGCR HMGCS1 HMGN1 HMGN2 HNRNPA2B1 HNRNPA3 HNRNPC HNRNPDL HNRNPF HNRNPH3 HNRNPL HNRNPM HNRNPR HNRNPU HNRNPUL1 HOXA7 HOXC10 HOXC6 HPF1 HPN HPRT1 HPS1 HPSE2 HR HS3ST3A1 HS6ST1 HSD11B2 HSP90AB1 HSPA8 HSPA9 HSPB1 HSPB3 HSPB8 HSPBP1 HSPD1 HSPG2 HTATIP2 HTATSF1 HYAL1 IBTK ICAM3 ICMT IDI1 IDO1 IER2 IFI6 IFNAR1 IFNGR2 IFRD2 IFT27 IFT38 IGBP1 IGF1 IGFBP2 IGSF3 IGSF9B IKZF5 IL10RA IL10RB IL11 IL11RA IL13RA1 IL17B IL1A IL21R IL2RG IL36RN IL3RA IL4R IL7 IMP3 IMP4 IMPDH2 INA INAVA ING2 INPP1 INSR INTS1 INTS11 INTS14 IPO5 IQCB1 IQSEC2 IRAK4 IRF1 ISOC1 ISOC2 IST1 ITCH ITFG1 ITGA8 ITGAL ITGB1 ITGB1BP1 ITGB3BP ITGB5 ITGBL1 ITIH3 ITM2B ITM2C ITPKC ITSN2 JADE1 JADE2 JADE3 JMJD1C JMJD6 JPT1 KALRN KANSL1L KAT6A KAT7 KAT8 KCNAB3 KCND1 KCND2 KCNH2 KCNH6 KCNJ10 KCNJ12 KCNJ4 KCNJ6 KCNK10 KCNK2 KCNK7 KCNMB4 KCNN3 KCTD15 KDELR2 KDELR3 KDM1A KDM3A KERA KHDRBS2 KIAA1549L KIF11 KIF14 KIF15 KIF18B KIF20A KIF21B KIF2C KIF4A KIFAP3 KIFBP KIRREL1 KLF3 KLF7 KLHDC2 KLK10 KLK11 KLRD1 KLRF1 KMO KMT5A KPNA2 KPNA5 KPNB1 KPTN KRCC1 KREMEN2 KRT10 KRT18 KRT2 KRT32 KRT7 KRT8 KRT9 KTN1 LAMB2 LAMB4 LAMC1 LAMC3 LAMTOR2 LARS1 LATS1 LBR LCMT2 LDHB LEPROTL1 LGALS1 LGALS2 LGALS3 LGMN LIG1 LIMA1 LIN7B LIPA LMNB2 LMO4 LMOD1 LOXL1 LOXL2 LPGAT1 LRIG2 LRPAP1 LRRC17 LRRC2 LRRC41 LRRC59 LRRC8B LRRN3 LSM14B LSM2 LSM4 LSM5 LSM6 LSM8 LSS LST1 LTA4H LTB4R LTBR LY9 LYPLA1 LYRM4 MACF1 MACROD1 MAD2L1 MAG MAGED1 MAGEL2 MAK MAK16 MAN2B1 MAN2C1 MAOA MAOB MAP2 MAP2K2 MAP2K5 MAP3K10 MAP3K4 MAP3K7CL MAP3K8 MAPK14 MAPK7 MAPK8 MAPK8IP2 MAPKAPK3 MARCKSL1 MARK4 MAT2A MATR3 MBD1 MBD2 MBOAT7 MCC MCCC2 MCM10 MCM3 MCM3AP MCM6 MCM7 MDC1 MDFIC MDK MDM4 MED12 MED13 MED14 MED15 MED17 MED8 MED9 MEGF6 MELK METTL25B MFSD6 MGAT4B MGLL MGMT MGRN1 MGST2 MGST3 MICAL1 MICALL1 MIER2 MIF MINDY1 MINDY3 MIS18A MKI67 MKKS MKLN1 MKNK1 MKRN2 MLEC MLST8 MLX MMP19 MMP2 MMP28 MMP3 MMP9 MMUT MNT MOAP1 MORF4L1 MORF4L2 MOXD1 MPC2 MPDU1 MPI MPP1 MPPED1 MPST MPV17 MPZ MPZL1 MRFAP1L1 MRPL12 MRPL15 MRPL16 MRPL17 MRPL18 MRPL19 MRPL20 MRPL3 MRPL35 MRPL4 MRPL40 MRPL42 MRPL46 MRPS12 MRPS16 MRPS2 MRPS27 MRPS28 MRPS30 MRPS33 MRPS34 MRPS7 MSL1 MSN MSR1 MSRB2 MT3 MTA1 MTAP MTCH2 MTERF1 MTERF3 MTERF4 MTFR1 MTHFD2 MTHFSD MTIF2 MTMR12 MTMR2 MTMR4 MTR MTSS2 MUL1 MVP MXD1 MXRA8 MYBL2 MYBPC3 MYC MYCBP MYF5 MYG1 MYL5 MYL6 MYL6B MYO15B MYO16 MYO1D MYO1E MYO5A MYO9A MYO9B MYT1L MZB1 N4BP3 NAA15 NAA16 NAA50 NAALADL1 NABP1 NACA NADK NAIP NANS NAP1L1 NARF NASP NAT10 NBL1 NBN NCAPD2 NCAPG2 NCAPH NCBP1 NCF2 NCOA6 NCR3 NCS1 NDC1 NDC80 NDNF NDOR1 NDRG2 NDRG4 NDUFA3 NDUFA6 NDUFA8 NDUFAF3 NDUFB11 NDUFB3 NDUFS1 NDUFS2 NDUFS3 NDUFS6 NDUFS8 NEB NECAP2 NECTIN1 NEDD4 NEIL3 NEK1 NEK2 NENF NET1 NETO2 NFIB NFKBIL1 NFYB NGDN NHERF2 NHP2 NIBAN1 NIN NIPA2 NIPSNAP1 NIPSNAP2 NIPSNAP3B NISCH NKG7 NLGN3 NLK NMD3 NNMT NOAZFP NOL4 NOL8 NOP16 NOP56 NOSIP NOTCH3 NPDC1 NPEPL1 NPIPB3 NPLOC4 NPM3 NPRL2 NPTN NR1H3 NR4A1 NR4A2 NRBP1 NRDC NRIP1 NRP1 NSA2 NSD3 NSFL1C NSG1 NSMCE4A NT5DC2 NTF3 NUBP2 NUCB1 NUCB2 NUCKS1 NUDCD3 NUDT1 NUDT18 NUDT3 NUP107 NUP133 NUP160 NUP188 NUP37 NUP50 NUP54 NUP62 NUP85 NUP88 NVL NXN NXPH3 NXT1 NXT2 OARD1 OAT OAZ1 OAZ2 OGDHL OGG1 OGT OIP5 OLA1 OPTN OR10H3 OR12D2 ORAI2 ORC1 ORMDL2 OSBPL8 OSBPL9 OTUD3 OVOL2 OXA1L OXLD1 P2RY10 P2RY14 P3H3 P3H4 PACC1 PAFAH1B1 PAFAH1B3 PAICS PAK4 PALM PALMD PAM PARK7 PARL PARP16 PARP2 PBK PBRM1 PCBD1 PCBP2 PCCB PCDHA9 PCGF2 PCGF3 PCID2 PCLAF PCLO PCM1 PCMT1 PCNA PDCD11 PDCD5 PDE2A PDE4B PDE5A PDE6B PDE8B PDIA6 PDK3 PDLIM2 PDS5A PDYN PDZD2 PDZD7 PDZD8 PDZRN3 PDZRN4 PEA15 PEG10 PELI2 PEPD PEX5L PFKFB2 PFKFB3 PFN1 PGAM1 PGM1 PGM5 PHB1 PHF24 PHF7 PHGDH PHYHIP PI4K2A PI4KA PIBF1 PIGB PIGF PIGH PIK3C2B PINK1 PIP4K2B PITRM1 PITX2 PJA1 PKIG PKM PKN1 PKN2 PLA2G15 PLA2G4A PLA2R1 PLAA PLAU PLAUR PLCH1 PLCL1 PLEKHA4 PLEKHA5 PLEKHG3 PLEKHG6 PLEKHM1 PLEKHO1 PLEKHO2 PLIN1 PLIN2 PLIN3 PLK1 PLK2 PLLP PLP1 PLP2 PLPBP PLS1 PMEPA1 PMF1 PMM2 PMPCA PMPCB PMVK PNKP PNPLA2 PNPO POLA2 POLD4 POLE2 POLR1C POLR1F POLR2E POLR2F POLR2G POLR2I POLR2K POLR2L POLR3C POLR3D POLR3K POLRMT POP1 POP5 POR POU6F1 PPA2 PPARG PPAT PPFIBP1 PPIA PPIF PPIH PPIL2 PPIP5K1 PPM1A PPM1E PPM1H PPP1CA PPP1CB PPP1R12B PPP1R14B PPP1R37 PPP1R9A PPP2R2A PPP2R2B PPP2R3A PPP2R3C PPP2R5E PPP3CA PPP3CC PPP5C PRAF2 PRAMEF10 PRCC PRDM5 PRDX1 PRDX3 PRDX4 PRELID3A PRF1 PRKAA1 PRKAA2 PRKACA PRKAR1A PRKAR1B PRKCB PRKCI PRKCSH PRKN PRMT5 PRP4K PRPF4 PRPS1 PRPS2 PRPSAP2 PRR13 PRR7 PRRC2A PRRG2 PRSS21 PRSS23 PSD3 PSMA5 PSMA7 PSMB2 PSMB3 PSMB4 PSMB5 PSMB8 PSMC3 PSMC4 PSMC5 PSMC6 PSMD1 PSMD12 PSMD14 PSMD3 PSMD4 PSMD9 PSME4 PSORS1C2 PSRC1 PTAFR PTBP1 PTBP3 PTEN PTER PTGES3 PTGIR PTGS1 PTMA PTOV1 PTP4A2 PTPA PTPN1 PTPN12 PTPN18 PTPN22 PTPN4 PTPRF PTPRH PTPRN PTPRO PTPRU PTTG1 PUF60 PUM1 PUM3 PURA PUS1 PUS7 PVR PWP1 PXMP2 PYGO1 QPCT QRSL1 QSER1 QTRT2 R3HDM4 RAB11A RAB11B RAB1A RAB1B RAB28 RAB5C RAB8B RABIF RAC3 RACGAP1 RACK1 RAD21 RAD51 RAE1 RAN RANBP6 RAP1B RAPGEF4 RAPGEF5 RAPSN RARG RARRES2 RASA2 RASSF7 RBBP5 RBM10 RBM14 RBM15B RBM19 RBM25 RBM41 RBM42 RBMX RBPMS RBX1 RCC1L RCHY1 RCL1 RCN2 RDH5 REC8 RECQL4 RENBP REPIN1 RER1 RETREG3 RETSAT RFC1 RFC2 RFK RFPL2 RFX3 RGCC RGN RGS17 RGS19 RGS3 RHBDF2 RHEB RHOA RHOBTB2 RHOBTB3 RHOT1 RIBC2 RIC3 RIF1 RIN1 RIOK3 RIOX2 RIT1 RLIG1 RMDN3 RMI1 RMND1 RNASE6 RND3 RNF125 RNF130 RNF141 RNF8 RNH1 RNMT RNPEP RO60 ROR2 RORC RPA1 RPAP1 RPAP2 RPE RPH3AL RPIA RPL11 RPL12 RPL13A RPL14 RPL15 RPL17 RPL18 RPL22 RPL23A RPL24 RPL26 RPL27 RPL27A RPL30 RPL32 RPL36AL RPL37A RPL5 RPL7A RPLP1 RPLP2 RPP14 RPP30 RPP40 RPRD2 RPS13 RPS14 RPS19 RPS21 RPS23 RPS25 RPS27 RPS27A RPS27L RPS29 RPS3 RPS3A RPS4Y1 RPS6 RPS9 RPSA RRAGA RRAGC RRAS2 RRM2 RRP15 RRP1B RRP9 RSAD1 RSRC2 RTCA RTCB RTF1 RTF2 RTN1 RTN2 RUNX1T1 RUSC2 RUVBL2 RWDD1 RWDD2B RWDD3 RXRG RXYLT1 RYR3 S100A14 S100A6 S100A8 S100B S1PR1 S1PR5 SAC3D1 SACM1L SACS SALL2 SAP30L SART1 SAXO6 SBSPON SCAMP2 SCAMP3 SCAND1 SCARB1 SCG2 SCGB1D2 SCML2 SCN3B SCN7A SCNM1 SCNN1D SCP2 SCRN3 SDC1 SDC3 SDF4 SDHA SDHB SDHC SEC11A SEC13 SEC16A SEC61A1 SEC61A2 SECISBP2L SEH1L SELENBP1 SEMA3B SEMA6C SENP3 SENP6 SENP7 SERBP1 SERINC3 SERPINB13 SERPINB6 SET SETD1B SETD5 SF1 SF3A2 SF3A3 SFPQ SFRP1 SGCA SGCB SGCD SGPL1 SH2B2 SH2D3A SH3BP5 SH3GL2 SH3YL1 SHARPIN SHLD2 SHOC2 SHQ1 SHTN1 SIAH2 SIGIRR SIGLEC7 SIGLEC8 SIGLEC9 SIGMAR1 SIRT1 SIRT2 SKIC2 SKIC8 SKP1 SKP2 SLC12A5 SLC12A6 SLC13A3 SLC16A6 SLC19A2 SLC1A2 SLC1A5 SLC20A1 SLC22A5 SLC25A1 SLC25A12 SLC25A4 SLC25A44 SLC25A46 SLC25A6 SLC27A6 SLC29A2 SLC2A4RG SLC2A5 SLC30A9 SLC35B1 SLC35C1 SLC35D1 SLC35E2B SLC35H1 SLC38A1 SLC39A6 SLC44A1 SLC49A3 SLC4A3 SLC52A1 SLC52A2 SLC5A1 SLC67A1 SLC7A5 SLC8A1 SLC8A2 SLC9A2 SLC9A7 SLCO2A1 SLCO4A1 SLF2 SLFN12 SLIRP SLK SLTM SMAD5 SMAP1 SMARCAL1 SMARCB1 SMARCC1 SMARCD2 SMARCE1 SMC1A SMC2 SMC4 SMG6 SMG7 SMG9 SMO SMS SMURF2 SNAI1 SNAP23 SNF8 SNPH SNRNP200 SNRNP25 SNRPB2 SNRPD1 SNRPE SNRPF SNRPG SNW1 SNX13 SNX17 SNX24 SNX6 SOCS7 SOD2 SORD SOS1 SOX13 SOX21 SOX3 SOX4 SOX9 SP1 SPATA20 SPATS2L SPC25 SPDEF SPEG SPEN SPG11 SPG21 SPIN1 SPINT1 SPOCK3 SPOP SPR SPRED2 SPTAN1 SPTBN5 SPTLC1 SPTLC2 SQSTM1 SREBF1 SRP54 SRP72 SRPRB SRPX SRR SRRM1 SRRM2 SRRT SRSF3 SRSF4 SRSF7 SS18L2 SSBP1 SSH3 SSR1 SSR2 SST ST6GALNAC2 ST7 STAMBP STARD13 STAT2 STIM1 STK11 STK26 STK4 STMN1 STN1 STOM STRAP STT3A STUB1 STX4 STX6 STXBP5L STYK1 STYXL1 SUB1 SUCLG1 SUGCT SUGP1 SULF1 SUMO3 SUPT7L SUPV3L1 SURF2 SUV39H1 SV2A SYNCRIP SYNPO SYPL1 SYT5 SZRD1 TACC3 TADA3 TAF1 TAF13 TAF1B TAF1C TAGLN TAGLN3 TAPBPL TARS1 TARS2 TATDN2 TBC1D13 TBC1D16 TBC1D22A TBC1D5 TBC1D8B TBCB TBKBP1 TBL1X TBL2 TBP TBR1 TBX19 TBX5 TCAF1 TCEA2 TCF7L1 TCN1 TCTA TCTN3 TDP1 TDP2 TECPR2 TECR TEF TENM4 TENT4A TEP1 TERF2IP TERT TES TESK1 TESK2 TFAM TFAP2A TFB1M TFB2M TFDP1 TFG TFPI TFPI2 TGM2 THBS1 THBS2 THNSL2 THOC5 THOC7 THSD7A THYN1 TIA1 TIGAR TIMELESS TIMM10 TIMM17A TIMM23 TIMM9 TIMP1 TIPARP TJP1 TK1 TLCD3A TLE1 TLE3 TLR7 TM9SF2 TM9SF3 TMBIM6 TMC6 TMED1 TMED10 TMED2 TMED5 TMEFF1 TMEM11 TMEM115 TMEM127 TMEM134 TMEM147 TMEM151B TMEM158 TMEM165 TMEM168 TMEM176B TMEM177 TMEM184B TMEM187 TMEM208 TMEM231 TMEM243 TMEM248 TMEM258 TMEM260 TMEM45A TMEM50A TMOD2 TMOD3 TMPO TMX1 TNFRSF10B TNFRSF12A TNFRSF1B TNFRSF21 TNFSF15 TNFSF8 TNIP1 TNNI3 TNS1 TNS4 TNXB TOM1L1 TOM1L2 TOMM20 TOMM22 TOMM34 TOP1 TOP2A TOP3B TOR1AIP1 TOR1B TOR3A TP53 TPGS2 TPI1 TPP1 TPX2 TRA2B TRAF3IP3 TRAIP TRAK2 TRAPPC10 TRAPPC11 TRAPPC3 TRDMT1 TREM2 TRHDE TRIAP1 TRIB3 TRIM2 TRIM26 TRIM28 TRIM32 TRIM36 TRIM38 TRIM45 TRIM46 TRIP11 TRIP13 TRIP6 TRMT112 TRMT61A TRMU TRPC6 TRPM4 TRPS1 TSC22D3 TSC22D4 TSEN34 TSGA10 TSKS TSKU TSLIG2 TSLIG3A TSNAX TSNAXIP1 TSPAN12 TSPAN4 TSPO TSPYL4 TSPYL5 TSR3 TST TTBK2 TTC1 TTC13 TTC22 TTC4 TTK TTLL5 TTLL7 TUBA1A TUBA1B TUBA4A TUBB TUBB2B TUBB4B TUBB6 TUBG2 TUFM TUT4 TWF1 TWF2 TXLNG TXNDC9 TXNL1 TXNL4A TXNRD1 TXNRD2 TYMS TYW1 TYW2 U2AF2 UAP1 UAP1L1 UBA1 UBA3 UBA5 UBAP1 UBB UBE2A UBE2C UBE2E1 UBE2L3 UBE2M UBE2S UBE2Z UBE3C UBL3 UBL5 UBR2 UBR7 UCHL1 UCHL5 UCP3 UFC1 UFD1 UFL1 UMPS UNC13A UNC45A UNG UQCRFS1 UQCRQ URB2 USB1 USO1 USP1 USP15 USP2 USP22 USP27X USP39 UTP3 UTP6 UTRN UXS1 UXT VAMP4 VAPB VAT1 VAV1 VBP1 VCPKMT VDAC1 VGLL4 VHL VIM VOPP1 VPS11 VPS28 VPS35 VPS45 VPS52 VPS9D1 VWA1 VWA5A VWA8 VWF WAC WAPL WBP11 WDCP WDR1 WDR19 WDR3 WDR33 WDR43 WDR47 WDR55 WDR59 WDR77 WDR82 WDTC1 WIPF2 WIPI1 WNT11 WNT4 WNT6 WSCD1 WTAP WWC2 WWC3 WWTR1 XAB2 XBP1 XDH XPO1 XPO6 XRCC5 XYLT1 YBX3 YEATS4 YIPF2 YIPF3 YME1L1 YTHDF2 YWHAB ZBED2 ZBED4 ZBED5 ZBTB11 ZBTB22 ZBTB39 ZC2HC1C ZC3H13 ZC3H14 ZC3H15 ZC3H4 ZC3HAV1 ZC4H2 ZCCHC10 ZCCHC24 ZDHHC24 ZDHHC6 ZEB1 ZFHX2 ZFP36L2 ZFR2 ZKSCAN1 ZKSCAN4 ZKSCAN8 ZMYM5 ZNF132 ZNF133 ZNF135 ZNF136 ZNF143 ZNF146 ZNF148 ZNF154 ZNF174 ZNF180 ZNF185 ZNF207 ZNF225 ZNF226 ZNF263 ZNF331 ZNF337 ZNF34 ZNF350 ZNF354A ZNF391 ZNF415 ZNF428 ZNF430 ZNF440 ZNF442 ZNF451 ZNF516 ZNF557 ZNF609 ZNF654 ZNF667 ZNF668 ZNF688 ZNF696 ZNF74 ZNF75D ZNF804A ZNF821 ZSCAN16 ZSCAN5A ZWILCH
